Gene lists read by software from the paper's tables and supplementary files (Rummagene). Names were converted to human gene symbols, whatever the organism studied; row order is not kept.

Genes (5): C3, C4A, C5, C7, C9
Column: sdata2018276.nxml--Amount_of_the_loaded_library_onto_the_flow_cell
Caption: ligation step. Ten μl from the samples were mixed with 6.5 μl Barcode Adapter (**Table 8**)  Overview table of the amount of utilized nucleic acids for cDNA- seq for dynamic transcriptome analysis440 ngC3C4C5410 ngC7C8C9C1

Paper: PMC6278695
